Source: Rummagene, which extracts columns of genes from supplementary tables. Genes are given as human symbols even where the study used another organism, and not in the table's order.

Genes (5): RELN RGN BLOC1S3 POMT1 LTA
Column: nihpp-2024.06.13.598957v1.nxml-Table_2-Region

Paper: PMC11195233
